Paper: PMC12765491
Source: Rummagene, which extracts columns of genes from supplementary tables. Genes are given as human symbols even where the study used another organism, and not in the table's order.

Column: v1.xml--Gene_Name
Genes (22): ADRB1, ADRB2, BCHE, CDK5, CHEK2, CYP3A4, CYP3A5, DRD2, DRD3, EGFR, EZH2, FLT3, GLP1R, HRAS, HTR2A, KEAP1, KIT, KRAS, PIK3CA, PSEN1, SLC6A2, TNF
